Paper: PMC4564363
Gene lists read by software from the paper's tables and supplementary files (Rummagene). Names were converted to human gene symbols, whatever the organism studied; row order is not kept.

Column: NIHMS659295-supplement-2.xls-S3-TvN-byGene-ID
Caption: RNA-seq data as well as 6 distinct primary patient-derived xenografts and 7 cell lines (**Supplementary Table S1**)
Genes (1584): TM2D3, ZNF484, SBK1, NOL7, IMMP2L, ANKRD46, CFAP45, SNTA1, MAGOHB, PRKG2, TOMM5, RGS17, HOXA2, TMEM45B, NPAP1, FZR1, VPS51, RUNDC3A, TRIM4, PRR18, HOXD12, CAP2, OLIG3, SORBS2, SHROOM3, MYO5C, SULT4A1, FGF22, POTEF, TXLNA, IGFLR1, RWDD2B, ZEB1, TNS2, HADH, SGCB, TMEM177, RPL24, FBXO27, C6orf136, MSTO1, ADAM30, CHN2, CCDC34, PLAGL1, TFCP2L1, UCN3, SYCE1L, FCGRT, POP5, CMC1, CIBAR1, MTAP, EIF4E, SPATA2L, HNRNPA1L2, TGFBR1, AP1M2, OPN3, ZC3HAV1L, MED10, MOV10L1, CCDC81, FAM171B, CCDC74B, TSPAN33, THUMPD1, KLK9, CLCN7, RHEB, SUDS3, SLC44A2, SCN1B, RTKN, GET4, RASL10B, BCL7C, ABCG1, TOPBP1, PRDM2, SIX3, GALNT3, HES5, ZNF80, FUCA1, ELOVL7, STAT5A, KITLG, HMGCL, YOD1, TNNI2, GBE1, ACAA2, WFS1, ZDHHC22, ZRANB2, GINS2, SNCAIP, AARS1, PIGM, PDE4C, KPNA1, THAP1, ADK, SLC12A4, TENT4B, PDGFRL, TIRAP, FRAS1, BPHL, NLRP5, DOC2A, IFNAR2, PSTK, SLC25A2, HUNK, TTLL7, ETHE1, NFATC4, PSMD14, KHDC4, RNF114, JADE1, C14orf39, CHST5, EPB41L5, C10orf71, TMEM131, CAMK2N1, SLC36A1, GPRC5A, LARS1, HOXD13, FOSL1, YIF1A, STMP1, TMEM151B, APP, APEH, L3MBTL2, ZNF20, ZBTB9, HMSD, MFN2, BHMT, DSTN, SERINC2, INTS15, GIMAP8, PPIL2, SLC27A3, MRPL33, UBTD2, NDRG3, DPP8, C1orf115, CCDC57, ADRA2B, LGR4, RCC2, SNAP25, MAP1B, OPRM1, C10orf67, GPD2, IVD, POTEA, TSC1, B3GNT3, ELAVL4, AKR7L, EVX2, CCDC110, CABP1, GCM2, SLC25A51, FCHO1, COX7A1, TJAP1, ZFR, TMEM121B, BTF3, PRDM13, UBLCP1, TMEM121, CHD6, SESTD1, C1orf94, GSTM5, PAQR4, UMPS, TRNP1, GGCT, COPS7A, NANP, GRPEL2, SPI1, ZBTB8B, GUSB, PEX6, MUC6, B4GALNT3, DAZAP1, DVL3, WARS2, HDHD2, EFCAB12, SST, MTO1, EOMES, RPP21, TMIE, MYG1, MCC, PALM, C3orf80, PDIA5, VRK2, SMARCB1, VANGL2, LIX1L, POU2F3, NRCAM, KDF1, HERPUD2, PSMB2, CHGB, HSPA12A, PANK3, CXCL5, GSX2, TTPAL, YAF2, PDCD6IP, GNMT, XYLT2, DIPK1B, TEX12, ZNF208, TOR4A, TMEM26, SYT13, CD2BP2, ARNT, EIF2AK4, UACA, SPRY2, LIMK1, PTMS, MT2A, NAXE, CWC25, DDX39B, RELL1, SSTR2, SOWAHA, OVOL2, PRTN3, PERM1, JUP, C10orf95, EPHA7, CTNNBL1, SMURF1, DLX1, DDX56, TLE6, ZMYND8, HOXA3, RAB3IP, SLC33A2, RALGPS1, KIT, PTGR2, PTGDR2, UNC80, UQCRC1, ATP6V1G1, ZDHHC21, MAP3K9, IGSF9, POGLUT1, P3H3, FNBP1L, BMS1, NEFM, RIPPLY3, KCTD1, SEZ6, PDX1, TBX20, PNMA8B, USP21, MC1R, RBFOX2, DHX36, SMPD1, IL10RB, ZNF835, SLC12A9, MSRB2, KCND3, FN3K, GABRA1, LCN8, GDAP1, CCDC170, PLEKHG6, FGF2, ARHGEF18, CLTCL1, CALML3, RBM12B, IGF2R, HYI, CFAP36, EFHC1, SMAD2, MATCAP1, SLC15A4, SCAMP5, ZDHHC11, CARMIL3, RNASEH2A, MESP1, MAMSTR, KRT18, ELOVL4, BCAR3, RASGEF1B, ADCY2, GRHL2, DENND1B, DCAF4L1, MYL6B, STK33, LETMD1, YEATS4, IFT172, CABLES1, SYK, ZNF517, DLX5, ICA1, ODF2, MARK4, PFN3, VWDE, PIGB, DNAH8, GABBR1, POTED, KIF5C, AMN1, C3orf70, HOXD8, PLEKHG3, PLCB2, GTPBP4, ECRG4, SPINT2, MYO3A, ADAP1, HES6, LZTS1, DCK, DGUOK, PRUNE2, SCAP, C2orf68, MICAL3, LRFN3, LYRM2, MYO10, DEF8, ANKDD1A, TBC1D17, APTX, TRAPPC5, ADAM10, MRPL48, DPEP2, NUBP1, ZNF658, PLXNB1, KCNS2, SORD, TMEM151A, LRRC71, ICE2, NOP53, AMZ1, YLPM1, CYP26C1, PDPK1, TTC22, IFNLR1, CNPY3, CYTH3, CYP51A1, OXT, SHQ1, CDC14C, ZDHHC4, MTERF4, TGOLN2, TTC21B, OCIAD2, CNIH1, WDR35, PERP, TC2N, GON4L, RBM4, SIPA1L3, OTP, NEUROG2, TTC17, MEIS1, MCMBP, ECHDC2, RBM44, DYM, CCDC150, TSPEAR, RESP18, PALM2AKAP2, PNP, CXXC4, SH3YL1, ARNT2, DNHD1, GSR, N4BP1, WASF3, RAB12, ZNF800, DLX3, HBP1, PDE12, ARHGEF25, PANK4, CGB2, ABHD3, CERCAM, MAP4, IFT46, MROH5, KCNB2, DCTN2, DDOST, TUBB6, GPT2, TRPM6, POMC, ANKRD53, RPS6KL1, CIMIP1, LTBP3, KRT72, SLC45A3, NAA40, LYPD5, H1-1, SKAP2, RASEF, DIRAS2, FAM76A, SEC23B, RNPEP, CKB, MTA3, ZNF556, CRYBA2, IFT38, MSX1, CFAP77, ACTR8, PASK, ADM, PROX1, NSMCE1, ABLIM1, RIOK2, ESRP1, TMEM216, MRPL58, TRNT1, HOOK1, COX18, PATJ, GNG8, KANK3, OTX1, COLEC11, NBEA, PLIN5, KRTCAP3, CLMN, SLC16A11, NCKAP5, CARMIL2, SIX4, SKIDA1, WDR88, TASP1, SIM1, PCDHB4, NAB1, MYT1, TLR5, MICOS10, UGDH, CETN3, BMPR1A, SOX17, CEP85, IFFO1, EVX1, RPTOR, PNMA1, TBX15, TSEN2, CTNNA1, PWWP2A, ABCD4, B4GALT3, GADL1, NDUFC2, DEGS1, ATIC, LSP1, HNRNPA3, HORMAD2, SLC2A11, DENND4A, SLC67A2, PRR14L, C18orf32, NICOL1, LNPK, STXBP5L, ALAS1, TTC33, COP1, UBE3C, EPCAM, DEPDC1, CST6, ZNF774, PCGF1, MRPS28, RPL38, NIN, TTC23L, PRKAR1A, ANTXR2, ADGRL4, LRRC56, MCHR2, SYNE4, SORT1, OCEL1, LFNG, ZNF418, CDK4, FANCD2OS, RETREG1, HTATIP2, ZNF611, TP53BP1, COL9A2, PPP1R18, FNDC5, TVP23B, FAM53A, DMAP1, ABHD1, PAK6, RNF19B, PIEZO1, KLHL8, FCRLB, ARHGAP9, ST6GALNAC4, CACNA1D, SAC3D1, DDAH1, WRAP73, LACTB, CCDC42, PIP5KL1, ANO2, RIMKLA, KIF2B, COPS3, FOXJ3, ARAP3, AEN, MAL2, YAE1, ZIC1, FAM81A, IRF2BPL, NRSN2, SLC26A5, SLC22A2, UPK1A, DLK2, CTSF, ESRRG, SERPINB5, DHRS13, KIF21B, JMJD8, TXNDC5, SLC16A1, TSPOAP1, TRIM58, STX2, MYCL, LCA5, TIAM1, NRN1, FKBP1B, ZIC2, TAFA2, RAI1, MSLN, EXPH5, GIPC1, ATL1, NDUFAF6, ACLY, FMNL1, GRB7, YPEL1, IFRD1, PLD6, ZFP30, NIT2, DEUP1, MTSS2, KIAA1958, ZNF285, HMGN1, CD58, KRT81, HS6ST3, SLC46A1, TMEM184A, SLC17A9, CRBN, CTIF, BARX1, ZNF709, BTC, PAX7, LAMB2, NKX2-8, CALD1, MESP2, NKAPL, MYBPC2, GLDN, COPS7B, PPP1R13B, ZNF532, LY6K, COG2, ZNF492, BTBD8, NINJ2, PCDHB3, ZNF287, GPI, ZNF845, RBM19, SOX21, KAT7, MCPH1, HEY2, SMPD3, TIE1, SWSAP1, SEMA4B, GPR37, FAM20A, DNAH10, SERTAD3, VOPP1, ERI1, CHMP2B, DGAT2, CAMSAP3, TBC1D32, NT5E, ENTPD6, MIGA2, SLC35D4, TUBB2B, PDCD7, SLCO1A2, SLC6A19, PEX39, MPZL3, LRRCC1, PABPC4, FDX1, TRIM59, DCTN4, ABCF3, CCDC6, GPR39, IFT88, TAC1, SLC5A1, CDC73, AGBL2, CNOT11, ZNF507, DIP2C, LYPD1, ORAI2, B4GALNT1, CFAP91, RINT1, FAF1, LARGE2, CDK19, PTPRS, GLTPD2, MNAT1, DBNDD1, SMIM11, TNFRSF18, SPOCK2, CCNJL, AZU1, ELL3, HOXD4, DERL1, OTOP3, DYNLT4, FBXL16, CLN6, HOXB1, ERICH6B, MRAP2, GPR137, HLCS, FAM185A, USP35, PGPEP1, N4BP3, NCCRP1, TEKT4, FOXI2, FBLN7, SLC22A5, BST1, SLC25A10, SPNS1, SRP9, ELANE, TOM1L1, RBAK, TSPAN31, MTMR6, SERPINB8, SMIM15, TMC4, ZNF70, ACADS, RAB27A, CCDC134, STMN1, FAM174C, FOXD4L1, SLC22A23, OGDH, CACNB3, MOS, TSPYL4, RBP1, FZD8, FSTL3, CCDC144A, RAB34, BCL11A, ZNF644, IL36R, DNAJC5, PRDM15, PDE9A, COCH, ZNF497, H2AC14, NCOA6, ERGIC1, RPS24, ZNF839, SURF6, RFX4, SUN2, NTN3, EPHA1, LUC7L3, DHCR24, C12orf43, SLC35B3, SAE1, ZNF600, SFRP5, FRY, GLI4, RNF141, TAB1, TMEM108, KCNE3, MMD, PRKAR2A, FBXL18, GDF2, REEP2, NUDT15, APBB2, GRIK2, CHMP6, DLEU7, NT5DC2, FOXL1, LIG4, NR5A2, CCNG2, AP5Z1, TMEM185B, CES4A, RBM43, SH2D3C, F11R, MYL9, KLK8, MTF2, ABTB1, ZPR1, CCNP, FBXO10, SPSB2, PYCR2, TMEM45A, TNRC6B, DCPS, TEDC2, RAPGEFL1, RGS9, ZNF324B, PSMG4, NPNT, PUF60, LGR5, PROC, ABCA5, TMEM88, DPP6, CCDC88C, UBR1, TGFBR3, CEP350, SHANK1, PPM1E, PHC1, HCAR1, BTBD2, KCNK6, ALDOA, E2F6, BRSK2, HOXD10, STK35, SLC27A2, MKX, YARS2, ZIC4, CDK1, ALDH5A1, ZNF836, SH2B1, ASXL3, JAKMIP1, ZNF177, ZNF621, SCN8A, PAX6, TAOK2, DNMT1, LRRC8B, VPS53, ZKSCAN1, NDUFAF1, AVPR1B, SSBP4, ARHGEF2, RBM5, CABYR, CYB561, TEC, CLK4, RIMS2, NPDC1, HCK, ELMO3, C17orf58, RNF181, EMX1, MGAT1, LHX8, UNK, KLHL36, GTSF1, PRR29, CFAP20DC, RSPH3, EIF2AK2, LRRC2, ANO8, YIPF1, ZNF385A, DPP9, TAGLN3, AP1G1, POLRMT, ZNF397, SRSF3, NIPAL1, PAIP1, B4GALT7, LMTK1, CACFD1, SELENOT, GABARAPL1, NUDT14, LOXL3, OBI1, MACROD1, ABCA2, FMO5, APC2, NHLH1, PIP4K2C, B4GALNT4, RAB6B, RGS16, EXOSC2, VSX1, RNPS1, DPH2, VPS33A, TLE3, ZNF483, LRIG2, ATG14, AMER2, PFKFB2, CLUL1, PRSS3, MRPL16, TRIQK, SUOX, SLC44A3, ZFAND4, PARP15, SLC68A1, SNRPE, PHOX2A, XKR5, FOXD1, TUBB, SFPQ, SNX15, TRIM9, CHMP4C, LGMN, LBX2, HNRNPU, CIART, MCOLN3, GALNT9, MGA, NT5C, TEX264, PFDN4, POC5, POLR1E, RAB8A, DSP, PKMYT1, PRR14, BSPRY, CERS3, PDLIM2, CLDN9, EIF3G, LRRC43, SLC16A14, ATP5F1A, PDE4DIP, PRR23A, CD34, TRA2B, DLX2, GPATCH1, ITGB4, QTRT1, RAPGEF3, CNIH2, VASH2, NR2F2, CLDN3, ZNF445, ERGIC2, FFAR1, ZPBP2, GPR3, TBPL2, ABL2, PFDN5, PRC1, TERT, ZNF324, IQCE, FAM193B, PSMF1, BBS2, SRP68, ZNF540, ZCCHC14, DNAI2, MIA3, ARHGEF10, ZNF154, BAZ2B, ZNF677, NACAD, KCNK13, AGK, RPF2, LRRC73, MEGF11, HOXC4, S1PR5, ARTN, C9orf50, RAB26, EPS8, TNFRSF4, ASB1, CIMAP1D, CGB1, ASS1, SYT12, NIPAL3, YBX3, CEP152, CRB3, RPP25, HAUS4, PTTG1, HJV, NUMBL, GNPTAB, MAP7, MRPL15, BAX, KRT8, MFSD6L, HROB, CCDC28B, PPP1R16B, ASPDH, HSD17B1, ARK2C, AK1, DHDH, CALB2, MARVELD3, SLC1A6, CDC5L, PPIF, HMX2, CHMP1A, SIGIRR, MOB3C, CCNI, CTTNBP2NL, RLN2, CACNA1A, RABGAP1, SCMH1, TAL1, CBLC, ATXN7L2, NRL, C2CD4A, GRN, IFT52, CYREN, TERF1, ANKRD30BL, SENP5, TRIM67, CHURC1, RBPMS, KIAA2013, SHMT2, CALML5, LRCH1, CILP2, ARHGAP45, NUBPL, OTULINL, PEAK3, SCAF4, PIP4K2B, BRMS1L, LCN10, GAD1, CPZ, CHLSN, SNAPC1, SLC2A13, ZNF577, DARS1, C1orf21, ATMIN, VPS33B, KIAA1671, BICDL2, PCMT1, DAZAP2, ATP5MC3, GOLGA4, FNDC11, ZYG11B, LHPP, SNX33, ASXL2, INPP5F, ARF3, ESRP2, TFAP2E, CRYGN, ENO3, ALX1, ATAT1, NKX2-6, LARP4, C2CD4C, TNNT3, PCYOX1, ZFYVE28, TRAPPC9, PRKAR2B, CHRNB2, NETO2, SH3BGR, SEC61G, EYA1, HOXD3, UPF3A, HOXA9, TAF13, HOXA7, CELSR3, NFIB, METAP1D, TMEM39A, CERS6, TP53BP2, SOX7, C1QTNF2, LYL1, HCN2, GABRA5, SLC52A1, TPM3, TMEM181, ZSCAN1, TRMT61A, TMEM230, ACADM, CACNA2D1, RCSD1, ZFAND2B, TMEM145, AARS2, APLP1, SYNE2, OSGIN2, SHCBP1, ZNF202, ABCB9, ZNF132, CHD8, H4C6, C1QTNF8, PRSS57, OTX2, OSTC, UBE2V2, MEI1, TLCD4, ACSS2, CENPV, SUSD5, MORN4, SETD1A, VANGL1, USP18, DRD5, KCNJ11, HYLS1, IGFBP5, COX14, DNPEP, RAMAC, DMRT3, RNF215, MCUB, ZNF560, AMOTL2, ISM2, TP53INP1, RIPK4, SPINT1, AGMAT, RASD1, CMPK1, PLBD2, FERD3L, PYROXD1, SLBP, TVP23A, NAPEPLD, TMEM184B, MYO5B, IDE, FIGNL1, RGS3, ADCK5, MED16, PPP2R1A, RINL, CCDC60, DNAJC6, BLOC1S1, MFSD1, MAP6, ETFBKMT, SYNGR3, SHISAL2A, FOXA1, CDH22, RILPL2, PBX4, ZNF530, MAN2A2, SLC25A39, SPAG16, BLMH, SCIN, KIAA1549, PTPN23, ADPRHL1, ZSCAN16, ESPNL, IZUMO1, PRXL2A, ARMC5, SRSF2, BCL2L10, PCDHB5, PYCR3, PIWIL1, ZC3H12A, PDP2, ANKRD30B, EOGT, SPATA6, DDR1, TRIM27, CD274, L1TD1, SOD3, PPP1R36, TRAF3, RFC4, TPRN, PLB1, PSMC4, HOXD9, GFAP, CCDC88B, SLC35B4, LMO7, MED1, CD93, ATP2C2, SFT2D2, AQP5, NCK2, RNF216, SLC38A7, ARHGEF4, TAF7, ENTPD2, ZNF286A, FOXI1, MYBL2, SH3BP1, FAM241B, ZNF491, ZNF23, FOXA2, SYT11, SEL1L3, FAM228A, ACY3, TCF21, RSL1D1, TRPM2, RRP36, LONP2, FAM13C, NME9, C1orf198, TUFT1, HSF5, TTK, SPACA1, SVOP, TXNL1, CDH1, PSMD11, TCL1A, LMX1A, DUSP19, HELZ2, PLEKHO1, MCF2L, GSTP1, SLC35C1, NRBF2, PGF, AS3MT, METRN, BDKRB2, NCAPH, ZDHHC12, UBXN1, EIF4B, TAF5, RAP1A, TMUB1, BMP8A, LYPD6B, CABP7, ABCC4, PKP2, KCNK15, OAF, PRELID3B, RAX2, SYNM, C15orf40, CAMK1D, IFITM5, MIPOL1, RPF1, CSGALNACT2, ITGA11, E2F2, DNLZ, HPSE2, TIPIN, BPNT2, SHFL, DYNLT5, DDIT4, MEGF9, NPC1, PFKP, NKX2-5, MYOM2, TBX5, USP3, MARCKS, CCDC136, FAM167A, FAM124B, CDC50B, TUBA3C, AGAP2, FBXL5, DPF1, MED12L, ZNF578, IGFBP1, COQ3, LRRC34, PCDHB15, PEAR1, GRM2, RSPH1, GPC1, HSPA4L, MAP6D1, LPAR2, SCT, DNAJC18, ZSCAN20, MECR, DCTPP1, CCDC74A, TMEM161B, DRC1, TBX4, BAHCC1, KIR3DL1, DNAJC28, SPOPL, CDK5RAP1, GRK7, WASL, PUSL1, LRATD1, CYBRD1, NIPSNAP1, FAM8A1, ZMYND10, COX10, DNAJC22, SUSD6, FOXP4, DUS1L, WIZ, MEX3A, DPM2, RAB3B, ST6GALNAC2, PSME1, EHBP1, FOXR1, RALA, POLR2D, FARP1, CHST13, SAXO5, TRIM61, RPL19, ATP6V0C, INSM2, SH3BGRL2, BARHL2, SRA1, ABRACL, DTWD2, PITPNA, KGD4, KIF4B, TIGD2, ENPP5, GAB4, HAP1, MRPL55, LRP5, PKP3, DTX3, NPTX1, KCNH8, FBXO41, MAMDC2, PTCH1, SACK1D, PLEK2, HIVEP3, TPD52, DIPK1C, LEP, EFR3A, SLC2A14, VSTM5, SPATS2, TMEM158, KIF25, THTPA, CTBS, GAB2, ENDOG, KCNH3, CARD19, ATP6V1C2, WDR86, FA2H, CPNE7, EFNA3, FRMD5, MRTFB, BCAS4, PLAC8, TSTD1, GPRIN1, ARHGAP25, MYADML2, TOR3A, TNFRSF1B, GDNF, CRYGD, UNC93B1, CMIP, CASC3, TMEM209, FKBP4, AP3S2, RNF145, TBC1D15, LAPTM4A, NAA30, TONSL, C1QL4, LMO4, PRPF8, SGPP2, TECR, SELENOV, BMERB1, CACNG2, BCL7A, NSUN7, TNK1, SNRPB, TBC1D5, KXD1, LDLRAD3, CCDC25, CFAP161, FAM114A1, TMC7, TMEM98, SAMD11, CEND1, ELAVL2, UBXN11, USP42, FTH1, TRPC4AP, CCZ1, MUC5B, RIF1, CORO6, SFN, FLII, SYPL2, LHX6, ASTN2, H2BC3, GTF2B, PICK1, PCDHA1, TUBGCP3, LRRC14B, KIFC3, TUBA1A, ASGR1, DPYS, CFTR, MKNK2, RFT1, CPEB4, SSB, PLRG1, CREB5, CCNH, ATP2A1

Column: NIHMS659295-supplement-2.xls-S5-bumphunting-name
Caption: RNA-seq data as well as 6 distinct primary patient-derived xenografts and 7 cell lines (**Supplementary Table S1**)
Genes (311): F11R, PFKP, DPP6, HOXD9, PCDHGA8, MYT1, USP2, KRT8, C15orf62, CAMKMT, LIN28B, LARP1, STK3, METAP1D, FLRT2, C1QTNF1, HPSE2, GALNT9, SCGB1C1, ELFN1, MAS1L, DLX5, HDAC4, GHSR, PRKN, H2BC12, ONECUT1, NR2E1, SIM2, HOXD3, OTX1, RCN1, EN1, SIX3, PCDHA9, FOXF1, C14orf39, IRX5, HSPB2, CCDC181, DYNLT5, SALL1, PAPOLA, PRDM1, EVX1, SIM1, LRRC27, HOXA9, WT1, SEMA6B, SDK1, OBSCN, ZNF814, ZMYND10, ZKSCAN4, PRSS16, FOXD3, TBX15, GAA, ALX3, VAX2, PRDM16, MCHR2, PRDM6, AGAP1, ZNF709, OSR1, GSE1, LMTK1, SOX17, NXPH1, TFAP2B, IRX4, GNG7, TXNRD1, SOX8, ALLC, C2CD4D, EVX2, ESPNL, SATB2, RNH1, CCNA1, C1orf210, SPATA2L, PITX1, PDX1, CALCA, CCDC167, SLC17A9, SPATA13, SFN, GFM1, CLIC6, PARP15, ACSF3, SFRP1, HOXD13, DIDO1, ZNF177, DLX1, ISL2, LHX8, SPOCK2, LRRC28, DMRTA2, MKX, SCAND3, BHLHE22, BST1, HOXD10, ISL1, HAND1, BOLA2, ARHGDIB, LFNG, BTNL2, THBS2, CADPS2, SLC6A19, TBX5, TMEM174, PIWIL1, NTRK1, GSC, TAL1, HOXA7, PAX6, PCDHGA1, DLEU7, EYA1, LNX1, ZNF750, GRIK2, OTP, TRIM40, MYADML2, TBX18, TMUB1, NOTCH4, FZD5, AKR7L, ZNF577, PCDHB15, ZIC4, H1-1, SLC6A5, GDNF, PRRX1, ADHFE1, PCDHB5, ALX1, ALG10, MYT1L, H4C6, BARHL2, HOXD12, TRIM58, PAX2, WBP1L, OR2H1, GIMAP8, TAS1R3, PITX2, DDR1, ZNF154, NKX3-2, KRT86, NR4A2, CCDC88B, GCM2, GSTM5, GGACT, SP8, BTF3, OR2H2, VSX1, INSIG1, NKX2-6, VAX1, ZIC1, CALD1, HOXD8, BSX, TFAP2A, HOXC4, ERICH1, CCRL2, DUSP6, TBX20, RNF17, IL34, EOMES, FOXL2, CD40, PSORS1C1, ZNF136, POU4F3, NR5A2, GAD1, SYCP2L, SIX2, CFTR, ELF3, DRD5, IFFO1, POU4F1, SLFN12, PRAC1, POU3F2, PAX3, LHX9, KIAA0513, OTX2, FERD3L, ZNF311, PPP2R2D, DMRT1, NKX6-1, OLIG3, HLX, PCDHA1, TMEM161B, FOXD2, BHMT, SHOX2, UCN3, BRSK2, SKOR1, ELAVL4, NKX2-1, CACNA1A, MEIS1, MECOM, NFATC1, SPATA32, UBD, FEZF2, INPP5B, NEFM, BSND, NKX2-3, DLX4, CCND1, ACTR3B, PAX9, ZNF578, ADPRHL1, DHRS7C, TAC1, ATXN7L1, NKX2-8, IRX3, PHOX2A, FAM124B, SLC38A10, TBX4, CCDC81, SIX6, RASA3, USH1C, DBX1, KCNB1, CYP2F1, PHOX2B, MUC6, TMEM33, ZNF418, TBX3, FOXI1, ZSCAN1, TBC1D17, SORBS2, TRIM61, CBLN1, SOX1, TCF21, TBR1, CARD11, TEX29, RTN2, TNXB, MYL5, ZNF273, PDGFRA, FOXA1, NRN1, HOXA2, EFNA2, TLX1, FMNL1, HOXD11, HOXD4, CYP2E1, ATP8B3, KDM4B, HAND2, MCIDAS, AMPD3, ZNF184, NR0B2, MSX1, HMX2, HORMAD2, OR14J1, FOXI2, TBCA, ZACN, TLX3, KATNAL2, ISG15

Column: NIHMS659295-supplement-2.xls-S6-Subtype_RNAseq-ID
Caption: RNA-seq data as well as 6 distinct primary patient-derived xenografts and 7 cell lines (**Supplementary Table S1**)
Genes (170): PRUNE2, KCND2, IGDCC3, GCNT1, CHRNB4, ATP2B2, DACH1, GALP, CNTNAP2, TCP10L, ANXA11, FOXA2, ADAM23, SLC35C1, SCN3A, STYK1, IL17REL, SLC17A6, SLC16A2, LMO1, VASH2, TRH, CAMK4, ADRA1A, GLYATL3, KRTAP10-4, MLC1, VWA5A, DPP10, RBP7, ADAM28, LHX1, TMEM184A, RET, NR0B1, RCAN2, CAMK2D, HPCA, ARPC1B, HS3ST6, BACE2, GSG1L, RAB17, SERGEF, TGM3, MAB21L4, GPRIN3, CRHBP, ARHGEF38, RD3, CNTN2, MLXIPL, ST6GALNAC5, FLNB, LYG2, PDZRN4, ARPP21, SUCNR1, CADPS2, MGAT4A, LRFN5, NEUROD1, CERKL, LMO2, PGAP6, MAMSTR, PLPPR4, TFEB, NPTX2, FNDC5, HEPACAM2, C22orf31, STXBP5, PNMA2, GAS2, ICA1, SHD, RAB20, SPSB4, PNMT, B3GNT5, SYNJ2, TMC4, IGFBP5, GJB1, CYB561, TFAP2C, RHCE, CPD, GNG8, FZD7, NGEF, TENT5A, KLHDC8A, AMOT, ALK, MTUS2, SMO, DOK4, PSD4, WFIKKN2, MFSD12, SCN4B, TSLP, GRAP2, SV2B, NPC1L1, COLGALT2, PTN, SEMA6A, MMP26, SLC2A12, EFNB1, PTX3, PLAAT1, NHLH2, SYT4, PDE2A, MS4A8, NEUROG1, CASP4, ST7, VPS37C, NDST4, CNDP2, CCK, FOXP1, AGMO, ACADL, ZNF354C, LGR6, CR1L, SCIN, ADCYAP1R1, SYT6, CACNA2D2, TAFA3, FGFR2, PARP2, NHLH1, TMEM176A, SMOX, FOXI2, WWC1, MAPK13, ASCL1, CITED1, PPP1R17, FBXO31, GJD2, ATP2A3, GP2, BCAM, BSND, ANKRD18A, GINS3, TSHR, SCN2A, PLEKHB1, SESN3, PRR18, ATP8B1, PVR, S100Z, BCAR3, RGS20, ATP2B3, ETS2, CAPN2, BEND5
